Paper: PMC10199078
Gene lists read by software from the paper's tables and supplementary files (Rummagene). Names were converted to human gene symbols, whatever the organism studied; row order is not kept.

Column: 41467_2023_38590_MOESM1_ESM.docx-0-S4
Caption: Inspired by the aforementioned ideas (Supplementary Fig. **1**)  Supplementary Information
Genes (10): RPS19, RPS17, RPS20, RPS16, RPS13, RPS18, RPS15, RPS5, RPS23, RPS21
